Source: Rummagene, which extracts columns of genes from supplementary tables. Genes are given as human symbols even where the study used another organism, and not in the table's order.

Genes (73): DNAH5, GLI2, IFT80, CYS1, DNAI2, KIFAP3, IFT74, DNAH9, DNALI1, EFHC1, PKD1, DNAI3, PKD2, ARL6, TUBB4B, BBS9, DNAI1, PPP2R1A, HYDIN, SMO, IFT52, DYNLRB2, DYNLT2B, CCDC63, SSNA1, DRC4, CCDC28B, IFT172, DNAI4, CETN3, DYNC2H1, IFT88, TEKT3, BBS4, AK5, HTR2C, RSPH4A, ACTG2, TTC8, IFT122, HSPA1A, BBS2, KLHL41, TUBG1, DNAH7, LRRCC1, TEKT2, TMEM67, TUBA1A, PDGFRA, KIF3A, MKS1, IFT81, RIBC1, BBS10, CALM2, CROCC, TUBE1, DYNLT1, PPP1CC, IFT57, MKKS, HTR1B, BBS7, CCDC146, SPAG6, RSPH3, BBS1, KIF3B, IFT20, IFT140, PKHD1, OFD1
Column: 12920_2020_782_MOESM2_ESM.xls-Cilia-Related_Gene_List-ensembl_gene_id; 12920_2020_782_MOESM2_ESM.xls-Cilia-Related_Gene_List-hgnc_symbol
Caption: of ciliated, secretory and basal cells, with possible contamination from blood and inflammatory cells [**2**]  Additional file 2. Cell type signature gene lists

Genes (72): IL1RN, ITGB4, TNS1, TNC, LTBP4, COL17A1, MARCKSL1, DLL1, SOCS3, WNT5B, FBLN1, ANLN, TRIM29, TFAP2E, PDGFC, SFRP1, EGFR, LMO1, MSN, ACTG2, TGFBR1, SCHIP1, ETV4, NOTCH1, FSTL1, NTF3, ICAM1, FBN2, HLF, BMP7, WNT9A, JAG2, IL1R2, TUBB6, UNC5B, DKK3, SNAI2, BARX2, AJUBA, TBX2, FSCN1, PPP2R2C, SPRY1, BNC1, TP63, EPHB4, SPARC, CCL20, GFRA1, ITGA6, FSTL3, CD109, LAMA3, TGFB1, DLK2, DLC1, PTCH2, KRT14, TPM2, TGFBI, WNT3A, AQP3, ASCL2, NGFR, KRT17, KRT5, SERPINB5, MYC, PTN, LAMB3, COL18A1, CLDN1
Column: 12920_2020_782_MOESM2_ESM.xls-Basal_Cell-Related_Gene_List-ensembl_gene_id; 12920_2020_782_MOESM2_ESM.xls-Basal_Cell-Related_Gene_List-hgnc_symbol
Caption: of ciliated, secretory and basal cells, with possible contamination from blood and inflammatory cells [**2**]  Additional file 2. Cell type signature gene lists

Genes (8): MUC19, TFF1, MUC16, TFF3, MUC7, MUC2, RAB27A, MUC5B
Column: 12920_2020_782_MOESM2_ESM.xls-Secretory_Cell-Related_Gene_Lis-ensembl_gene_id; 12920_2020_782_MOESM2_ESM.xls-Secretory_Cell-Related_Gene_Lis-hgnc_symbol
Caption: of ciliated, secretory and basal cells, with possible contamination from blood and inflammatory cells [**2**]  Additional file 2. Cell type signature gene lists

Genes (131): CST7, LY96, RHOG, TPP1, CYBB, GBP1, GIMAP6, ZAP70, PTGER4, CD300A, ARHGDIB, SAMHD1, IFI30, CORO1A, SELPLG, VAV1, PSTPIP1, EMP3, NCF4, CLEC4A, CASP1, LPXN, HCK, BIN2, LCK, PTGER2, NKG7, RABGAP1L, LAPTM5, CD53, HCLS1, CD2, BCL2A1, IL7R, TNFRSF1B, TCIRG1, SLA, IL10RA, MICAL1, TRAF3IP3, TNFAIP3, DOCK2, CD247, IL4R, TPST2, ITGA4, ITGAL, MNDA, TGFB1, GNLY, CLEC2B, IKZF1, LSP1, LYZ, IL2RB, NFKBIA, RAC2, ADAM8, WIPF1, ARHGEF6, IL18RAP, GIMAP4, ITK, TYROBP, CD52, MFSD1, FGL2, LGALS9, RHOH, ALOX5AP, PLEK, GPR65, GBP2, CTSS, CSTA, AOAH, KLRB1, MSN, NCF2, HLA-B, RNASE6, RGS1, P2RY14, RAB27A, PRF1, NCKAP1L, RASSF2, GZMK, CD69, CD37, MYO1F, IL2RG, HLA-G, KLRK1, CD48, EVI2B, S100A8, FCER1G, FYB1, GMFG, CCR7, LILRB1, PTPRE, LCP2, PVRIG, GZMH, ADCY7, CD302, CD74, SELL, CD27, S100A9, SH2B3, GZMB, FLI1, IRF8, CCDC69, MAFB, ITGB2, ARHGAP15, CD3D, VNN2, PTPRC, GMIP, SRGN, FGR, LAIR1, IL32, GLRX, LILRB2, PTPRCAP
Column: 12920_2020_782_MOESM2_ESM.xls-Immune141_UP-ensembl_gene_id
Caption: of ciliated, secretory and basal cells, with possible contamination from blood and inflammatory cells [**2**]  Additional file 2. Cell type signature gene lists

Genes (141): HLA-DPA1, GMFG, CLEC4A, PTGER4, MICAL1, HLA-E, RGS1, NCKAP1L, GBP1, MAFB, VNN2, FGR, CD74, PVRIG, IL32, ZAP70, AOAH, LILRB2, CD27, GZMH, TAP1, SAMHD1, TNFRSF1B, CD69, ADAM8, CASP1, TGFB1, RHOH, LYZ, CCDC69, TRAF3IP3, ALOX5AP, GPR65, ITGA4, CD52, EMP3, CLEC2B, TPP1, LY96, FGL2, RABGAP1L, NKG7, IL10RA, LTB, ARHGDIB, HLA-G, LGALS9, CSTA, GIMAP6, CD53, RAC2, ADCY7, MYO1F, IFI30, KLRB1, ITGB2, HCLS1, HLA-DMA, CCR7, SELPLG, ITK, GBP2, CD48, LCK, HLA-DRA, GLRX, PSTPIP1, IL2RB, VAV1, IRF8, PRF1, CST7, HLA-DPB1, CD300A, GZMK, S100A9, RASSF2, KLRK1, MNDA, SLA, S100A8, LILRB1, TNFAIP3, SH2B3, LCP2, BIN2, GIMAP4, PTPRC, TCIRG1, LAPTM5, NCF4, CCL5, CD302, ARHGEF6, DOCK2, EVI2B, SELL, LAIR1, CD247, LSP1, CD2, CORO1A, TYROBP, CTSS, TPST2, MSN, NFKBIA, BCL2A1, CD37, LST1, WIPF1, HCK, RHOG, ARHGAP15, IL4R, FYB1, MFSD1, GMIP, IL18RAP, RNASE6, GZMB, CYBB, IL2RG, PTGER2, RAB27A, HLA-B, CD3D, P2RY14, SRGN, IKZF1, IL7R, PTPRCAP, LPXN, GNLY, PLEK, ITGAL, NCF2, FLI1, FCER1G, HLA-F, PTPRE
Column: 12920_2020_782_MOESM2_ESM.xls-Immune141_UP-hgnc_symbol
Caption: of ciliated, secretory and basal cells, with possible contamination from blood and inflammatory cells [**2**]  Additional file 2. Cell type signature gene lists

Genes (638): VNN2, ZNF207, CA2, WEE1, TIAM2, SATB1, PSEN2, CETN3, RAB43, ITGA6, BAG3, LDHB, KLRG1, SAP30, RNASE2, COL16A1, TIGD3, HLA-DRB1, GLIPR1, ADK, CREG1, ANXA4, HLA-DQB1, SLC39A8, WT1, NCOA4, TNFRSF18, SQSTM1, HHEX, IRF4, CDR2, MCTP2, CD86, EVI5L, VPREB3, BCL6, FBXL5, MYADM, LPIN2, GRN, CDA, SNCA, CD1D, ANXA1, PIM1, KLRC1, MET, GALT, GSPT1, APOC2, UROS, TCF7, EGLN1, ADRB2, RAB30, CDIPT, MMP9, ALDH2, TRIM56, BACE2, ELF4, PARP14, PDE9A, ZDHHC18, RTN3, CSF2RB, SH2D1A, NAGA, TFEB, RPS3A, IRF8, HLA-DOA, RGS2, PRKCI, COL14A1, ATXN2L, ZCCHC7, SAV1, CD28, FPR1, C11orf24, ARHGAP10, PCP2, OXCT1, AQP3, BLNK, C3AR1, IMPA2, TNFAIP3, NR4A2, DEFA1, INHBB, GBP1, SPTBN2, STAG3, SH3GLB1, SLC19A1, PPM1A, SMOX, XK, PLXNC1, PIP, GATA6, ICAM3, GNLY, F5, SP140, LAMP2, RPS6, PAK1, CSF3R, DNASE1L3, CD48, TTR, BTK, GLDC, TNFRSF17, STAT6, ALOX5AP, ZAP70, ARRB2, INPPL1, C9orf78, RGS10, TMED8, DUSP2, TSPAN2, FCGR3B, GM2A, TRIO, PSMB3, DOCK9, ADM, MEN1, TLR10, TUBB6, RAC1, SEMA4D, PDE4D, TBC1D1, BMF, IDH2, FZD5, SLC7A7, MMP11, JAZF1, RPL32, CD1B, SLC22A4, PPP3CA, PLCG2, SSPN, MYBL2, TNFRSF10A, LSM3, CCL5, PRC1, EIF2AK1, OPTN, GNA12, TMCC2, SERPINB7, BRD4, PYGL, SOCS3, CHD7, FLT3LG, SHMT2, PMAIP1, RPS6KA2, KYNU, MYBL1, SLC15A4, BANK1, TIAM1, SRGAP2, HBG2, IL6ST, ADAM28, FBXO10, MYD88, CAMK4, FBXO41, NCF1, ATF4, TPI1, CD2, SNX27, STRBP, STAT4, DUSP16, RASGRP1, CYB561D2, BCL7A, RBMS1, KLF1, STX6, CD200, OSBPL10, ACVR2B, CHI3L1, MKRN1, LYN, CR2, ACOX1, CORO1A, CCND2, GZMK, RIPK2, LGALS3BP, FBLN5, PXN, SPIB, LAT, RORA, RFX1, CST7, AQP9, PCCA, PI3, CTSS, SDCBP, ID2, C9orf40, CD1C, CYP17A1, CTSW, XYLT1, IL6R, IL4R, CYSLTR1, RWDD3, SH3BGRL3, MAPKAPK5, NPTXR, PNOC, CTSB, HERPUD1, EIF4E3, LECT2, DMXL1, HLA-DRB5, PLEK2, CD3D, CISH, CBX4, DNAAF9, TST, PRKCA, RNPEP, CD24, IFITM1, GFI1, CDKN2A, INPP4A, STX7, LRRK2, ITM2A, SNPH, IL1R2, RALGPS2, ABHD5, ADA, FCGR2B, SLCO3A1, RPS14, CAMP, FCGBP, ITK, MTPN, LEF1, VPS28, NSUN4, S100A11, DHRS7, PEA15, MPP1, GIMAP2, TBX21, SCRN1, GBP2, LTBP4, TNIK, IL13RA1, LYAR, POU2F2, RUNX2, RFXANK, GYPB, SNX10, SMAD3, IL18RAP, SELPLG, SORL1, IL18R1, PTGER2, JUN, S100B, PCK1, ITM2B, CD38, SWAP70, PIK3C2B, OAZ1, CD74, PLXDC1, RGS13, AAK1, COPS3, EPB41L2, CD6, BCL11A, HECW2, RHOBTB2, NRBF2, LHFPL2, TNFSF8, MAST4, KLHL14, BTNL9, TNFRSF25, RASSF2, BTLA, NPL, TPP2, ADAM19, IL2RB, RPL31, PCSK1, IRAG2, FKBP8, FGD2, RGS20, APOE, GATA3, PLAAT4, PLEKHF2, BUB1B, PGAM1, ANXA5, CPVL, DNAJB1, LY86, TXK, H2BC12, DNASE1, MPP7, APOBEC3B, SETBP1, ZNF599, BACH1, SIAH2, ATP6V1B2, SYK, CNGB3, CLIC4, CD72, MB, ACVR1B, LYZ, MAPK1, HLA-DRA, BIN2, SLC31A2, BNIP3L, RAB9A, HOXB2, CD79A, BIRC3, ATP6V0B, RHOH, SGCE, GLUL, HRK, COX7B, MAP3K8, SPOCK2, FOXP1, RAB2B, RPS6KA5, MSRA, TNFRSF10C, DLX4, TCF21, GPSM3, CHERP, GMPR, NOTCH2NLA, LCP2, PRICKLE1, NUP88, SEMA4B, PPM1D, EEF2, HDGF, NFKBIE, UBE2L6, RPS21, MLLT3, PIK3AP1, IKBKG, CCNG2, LYPLA2, RRAS2, BLK, RPL23, PGD, TM4SF1, SLC2A5, GSN, ABCA1, HPCA, DTX1, CD79B, GCA, CDC34, HLA-DQA1, CD22, ZNF154, TEAD2, POLD4, BCL2L1, PPP1R3D, PRF1, SLPI, SERPINB6, ZIC2, MAP1A, LGALS9, SLC35D2, SAMD9, MAL, NKG7, GPX1, ST14, KIAA1191, AIM2, MAN1C1, TLR8, KCNJ2, OLIG1, PLEKHG3, UBN1, MEF2C, CDC25B, LRRN3, LCK, GCNT1, GRINA, CD19, SLC2A1, CORO1C, CREB5, PIK3R1, AOX1, RNF141, XPO6, ITPR1, FYN, PTAFR, ITGB1, WWP1, S100P, JUP, PICALM, DYNC2I2, DHRS9, LDHA, TLR7, EPHX1, SERPING1, MXI1, COX6C, ATP6V0C, TMOD1, ATP1A1, HSPA5, C1orf21, MYO1E, GNB2, TRERF1, NXPH3, FGF9, LRIG1, IL7R, GABARAPL1, RER1, SESTD1, CTSC, ACTA2, NPDC1, UBE2J1, RPL27, ATP6V0A1, SIDT2, MYCN, CCN3, DAPP1, MRPL49, IFIT3, GZMH, CTSH, POU2AF1, OSBP2, MATN2, KLHL12, TM9SF2, RBM7, EVI2B, RFX5, UQCRB, SYNGR2, ADIPOR1, ZNF598, MX2, LIMK2, ITGB7, CTSZ, TMCC3, SUMF1, KLRK1, PDK1, CNR2, SH3BP5, CD83, CD3G, ALOX5, IFIT2, AMFR, TCF4, PRKCQ, RXRA, DPP4, ALAS2, TCL1A, ZNF185, TMCC1, ABTB1, CD8A, SYNE2, VIPR1, SYT1, DUSP6, EPB42, MTSS1, IFITM2, CORO2B, BST2, TOB1, RNASE6, SELENBP1, ODC1, WNT10B, DYSF, EGR1, SOAT1, UPP1, PAX5, SNX2, DOCK5, PCSK5, BSG, SLC22A3, LGALS3, S100A10, PIGS, NELL2, GSTZ1, TFE3, LMO2, ALPL, TTC7A, UVRAG, KRT8, UBE2B, H3-3A, KLRB1, CEBPB, FTL, FGL2, IGLL1, MAP2K3, CYBB, LEPROTL1, SPI1, TGFA, ITPKB, NR1H4, BCL11B, FCGRT, ACSL1, NFE2, CD3E, MMP20, IL1RN, GUK1, E2F5, CDC14A, MME, HSPA6, QPCT, RAB10, FUBP1, WDR11, VMP1, CCR2, ANK2, ARHGEF3, FLII, PPM1F, GIMAP4, NINJ2, PCYT2, NCF2, MARCKS, INPP4B, S100A8, MNDA, CR1, RPL21, PRKCE, TPD52, ACTN1, MAD2L1BP, FMOD, FHIT, SERPINE1, PALM2AKAP2, CD5, RPS24, SLA, CITED2, TALDO1, SEC14L1, PRCP, RPL35, TACC3, RPL11
Column: 12920_2020_782_MOESM2_ESM.xls-Blood_cell_type_gene_signature-ensembl_gene_id
Caption: of ciliated, secretory and basal cells, with possible contamination from blood and inflammatory cells [**2**]  Additional file 2. Cell type signature gene lists

Genes (660): DUSP6, FLII, SLCO3A1, SLC2A5, EVI5L, CD28, DUSP2, CETN3, SNPH, MAPKAPK5, TMCC3, CA2, TCF7, LECT2, CD1C, IL6R, MNDA, SNCA, SIGLEC5, GLIPR1, GSTZ1, MAP1A, CORO1A, SIDT2, PTGER2, SAMD9, EIF2AK1, CREG1, TLR10, RBM7, OAZ1, PMAIP1, ITM2A, POU2F2, LDHA, MTPN, RPS3A, GALT, LAMP2, COL14A1, TFE3, BSG, HLA-DOB, IDH2, TRIO, CD3E, CD200, WNT10B, RHOH, CD79B, NXPH3, RFX1, MMP20, DNAJB1, IL1R2, HLA-DQA2, DOCK9, SH3BP5, NFKBIE, PRKCQ, TSPAN2, CTSH, PTAFR, IFITM2, ADK, SEMA4D, FUBP1, PRCP, CD1D, SDCBP, TLR8, CR2, MLLT3, AQP9, CD3G, UBE2B, STAT6, PXN, SLC31A2, MET, LDHB, LRRK2, ZDHHC18, TFEB, JUP, BUB1B, SEC14L1, OSBPL10, KLRK1, BLNK, TPD52, ODC1, PCSK1, RASGRP1, FBLN5, C1orf21, DMXL1, UROS, PALM2AKAP2, RBMS1, ZAP70, SH2D1A, LYAR, TMCC2, TIGD3, IFI27, SNX2, IMPA2, HLA-DQB1, IL2RB, SLC22A3, EIF4E3, TMCC1, ZNF207, ALOX5, PRICKLE1, CNR2, ACSL1, RTN3, UQCRB, SSPN, CCR2, HLA-DQB2, SPOCK2, FZD5, SCRN1, SRGAP2, MPP1, XYLT1, INPPL1, MEN1, TNFRSF17, EPHX1, SLC35D2, ITGA6, NAGA, ANXA4, HLA-DRB5, XK, CBX4, AQP3, SERPINB7, TNFRSF25, S100B, HLA-DMB, RPS6, SPIB, FBXO10, RPL21, PSEN2, VPREB3, C3AR1, KIAA1191, RAB10, NCOA4, PRKCE, TRERF1, SLA, NCF2, CITED2, H2BC12, TLR7, OPTN, CD72, MMP9, ITGB7, H3-3A, ADAM19, COPS3, WDR11, RIPK2, TST, TM4SF1, SWAP70, MYADM, COX7B, FBXL5, RAB9A, BCL11B, GFI1, BAG3, DHRS9, HLA-DQA1, TUBB6, PCK1, CDKN2A, SQSTM1, HERPUD1, MAP2K3, GBP2, MARVELD2, TAP1, PLCG2, TNFSF8, S100A8, IGLL1, CREB5, FGF9, AOX1, ZCCHC7, CAMK4, GCNT1, UPP1, RGS10, OXCT1, TGFA, ITGB1, PIM1, STAG3, ITPR1, TPI1, SNX27, RALGPS2, KRT8, MAN1C1, MTSS1, GRINA, RGS2, ABCF1, BTK, PIGS, PPP1R3D, DNASE1L3, CST7, NSUN4, LIMK2, KLHL14, RASSF2, DNAAF9, TMED8, TALDO1, BACE2, GLDC, CDC34, LYZ, IFIT2, PGAM1, GM2A, PSMB3, POLD4, JUN, CHERP, STX7, DEFA1, TPP2, PIK3C2B, ZNF185, ARRB2, GNA12, NKG7, MXI1, INPP4A, LPIN2, MYD88, RUNX2, INPP4B, HBG2, GPSM3, EVI2B, ITM2B, TCF21, NCF4, BCL7A, CTSS, WT1, BIN2, ANXA5, MAP3K8, HRK, APOE, RPS6KA2, CDR2, SYK, ATF4, KCNJ2, SOAT1, VMP1, SERPING1, ACVR1B, CYB561D2, RHOBTB2, XPO6, BTLA, COX6C, GPX1, VNN2, PIK3R1, PCSK5, EGR1, FLT3LG, SIAH2, ALDH2, ST14, SYNE2, PCYT2, E2F5, CPVL, PLEKHG3, MMP11, MYO1E, CD2, SMAD3, PDE4D, TNFRSF18, ARHGAP10, TMOD1, TIAM2, KLRB1, LHFPL2, CD8A, LCP2, CD79A, FGD2, RNASE2, IL18R1, LCK, CSF2RB, HOXB2, SH3BGRL3, ICAM3, IRAG2, DHRS7, KLF1, STRBP, ALPL, SYT1, UBE2J1, HLA-DRA, DLX4, PPM1A, CDA, APBA2, MKRN1, IL7R, EGLN1, OLIG1, MSRA, IFITM1, IRF8, SELPLG, DPP4, TTR, SLC15A4, NPL, MCTP2, CD86, LGALS3, PYGL, ACTA2, CHD7, NELL2, NFE2, GMPR, AIM2, ACVR2B, RPS24, RNASE6, HLA-DPB1, ZNF598, PGD, BRD4, CHI3L1, OSBP2, CD22, ADM, ADIPOR1, HLA-DOA, TCL1A, HSPA1L, SLPI, RPS14, ZNF599, PRKCA, PIP, ADAM28, FMOD, GRN, RFX5, GZMK, PLEK2, IL6ST, TM9SF2, PLAAT4, ELF4, SYNGR2, NPTXR, TIAM1, HSPA1A, GSN, IL13RA1, CCND2, CDC25B, FCGR2B, SOD2, PLXDC1, BANK1, EEF2, CLIC4, TRIM56, S100A10, DUSP16, LRRN3, ACTN1, SELENBP1, IRF4, SGCE, ZNF154, TTC7A, RPL11, NINJ2, FCGRT, TEAD2, MRPL49, MAST4, CTSB, RPL27, SOCS3, RGS20, NDE1, PRC1, FKBP8, PIK3AP1, IFNGR2, ADA, RGS13, UBN1, SHMT2, IL4R, LY86, APOBEC3B, SLC7A7, EPB42, FPR1, NUP88, RXRA, SEMA4B, IL1RN, NR4A2, RNF141, WWP1, AAK1, CD19, TNFRSF10C, ATXN2L, LEPROTL1, F5, ANXA1, GABARAPL1, STAT4, CYP17A1, ZIC2, HPCA, CORO1C, ADRB2, CD24, ID2, NPDC1, VIPR1, RAB30, DYNC2I2, GUK1, SLC39A8, SAV1, CD5, MEF2C, HHEX, POU2AF1, IL18RAP, BTNL9, GLUL, MX2, C9orf78, PRKCI, PICALM, HSPA6, C9orf40, CNGB3, FOXP1, RAC1, PDK1, PPM1F, DDR1, CCNG2, KLRC1, HLA-DRB1, ATP6V0A1, RPL32, SPTBN2, SPI1, KLRG1, ANK2, HSPA5, SATB1, LYPLA2, NRBF2, CD38, SAP30, MYCN, CD74, CSF3R, LGALS9, CTSC, HLA-DMA, JAZF1, S100P, SERPINE1, INHBB, APOC2, HLA-DPA1, ITPKB, BLK, RPL23, SLC19A1, MARCKS, ABCA1, GBP1, GNB2, TBX21, CD83, SLC22A4, MATN2, CEBPB, NR1H4, GIMAP4, MOG, ABTB1, GCA, RAB43, PPP3CA, QPCT, RER1, SNX10, FYN, CORO2B, SERPINB6, HDGF, BACH1, ARHGEF3, CD6, ITK, CAMP, FTL, SMOX, RWDD3, LMO2, CTSW, CTSZ, PEA15, CCL5, RORA, CD3D, FHIT, HECW2, CD48, PAX5, CDC14A, CYBB, DOCK5, MPP7, FBXO41, S100A11, RRAS2, UBE2L6, PCCA, GATA3, VPS28, TNFAIP3, PLEKHF2, NCF1, MAD2L1BP, DTX1, SUMF1, MAL, LRIG1, COL16A1, ATP1A1, C11orf24, SORL1, MAPK1, TNFRSF10A, RPL31, FGL2, RPL35, PARP14, PPM1D, LTBP4, PI3, AMFR, RAB2B, DAPP1, SP140, CR1, GZMH, EPB41L2, MYBL2, PNOC, ABHD5, TRIM26, ATP6V1B2, TXK, GATA6, MYBL1, UVRAG, LILRA2, DYSF, BMF, RFXANK, GYPB, SLC2A1, MGAM, SH3GLB1, WEE1, LEF1, GNLY, CDIPT, KLHL12, FCGR3B, FCGBP, MB, IFIT3, LAT, GSPT1, RPS21, BST2, PLXNC1, RNPEP, ALAS2, LGALS3BP, TOB1, BCL11A, BCL2L1, ACOX1, CISH, ATP6V0C, PAK1, KYNU, BCL6, BNIP3L, SETBP1, TACC3, TNIK, TBC1D1, IKBKG, GIMAP2, CYSLTR1, RPS6KA5, LSM3, STX6, SESTD1, PDE9A, LYN, CD1B, MME, PCP2, BIRC3, ATP6V0B, ALOX5AP, TCF4, PRF1, DNASE1
Column: 12920_2020_782_MOESM2_ESM.xls-Blood_cell_type_gene_signature-hgnc_symbol
Caption: of ciliated, secretory and basal cells, with possible contamination from blood and inflammatory cells [**2**]  Additional file 2. Cell type signature gene lists

Paper: PMC7579926
